Gene lists read by software from the paper's tables and supplementary files (Rummagene). Names were converted to human gene symbols, whatever the organism studied; row order is not kept.

Genes (42): SETD2, RXFP1, MMP7, PLAU, DKC1, MBL2, FKBP10, CXCL8, ABCA3, TFPI, MAPT, PINK1, CCN4, DSP, SERPINE1, TERT, SFTPB, TOLLIP, PARN, CHRM3, BDKRB1, SPPL2C, PTGS2, RTEL1, SFTPA2, HLA-DRB1, EHMT2, IL1A, TGFB1, SPP1, FAM13A, TLR3, STN1, BRD4, PTPN11, DPP9, SFTPC, IL1RN, MDGA2, ATP11A, TINF2, AP3B1
Column: 12864_2024_10263_MOESM2_ESM.xls-Table_S1-Table_S1_42_pulmonary-fibrosis-related_genes_and_their_function

Genes (5): PLAU, SFTPC, MMP7, HLA-DRB1, SFTPB
Column: 12864_2024_10263_MOESM2_ESM.xls-Table_S5-Unnamed_1

Genes (43): SPPL2C, CCN4, SFTPA2, PTGS2, PTPN11, FKBP10, MDGA2, SFTPC, ATP11A, SERPINE1, MBL2, MMP7, DKC1, TOLLIP, MAPT, EHMT2, STN1, PINK1, TGFB1, PGLS, TINF2, IL1A, SPP1, PLAU, TERT, TFPI, SETD2, CXCL8, ABCA3, HLA-DRB1, SFTPB, CHRM3, DSP, AP3B1, DPP9, RTEL1, RXFP1, IL1RN, TLR3, BDKRB1, FAM13A, PARN, BRD4
Column: 12864_2024_10263_MOESM2_ESM.xls-Table_S8-Table_S8_Association_analysis_between_rate_of_gene_evolution_and_maximum_diving_depth

Paper: PMC10993460
